Paper: PMC7793751
Source: Rummagene, which extracts columns of genes from supplementary tables. Genes are given as human symbols even where the study used another organism, and not in the table's order.

Column: fcell-08-595637.nxml--Gene_name
Caption: might be directly or mediately related to fat deposition have been listed in Supplementary **Table 3**  The potential candidates for abdominal fat depositionABHD5LPIN1ACBD5APOC3APOBADORA1APOA4FABP1DHCR24HSD11B1bAPOA5SQLESLC27A2ACSL6HNF4AELOVL2CYP7A1
Genes (16): ABHD5, ACBD5, ACSL6, ADORA1, APOA4, APOA5, APOB, APOC3, CYP7A1, DHCR24, ELOVL2, FABP1, HNF4A, LPIN1, SLC27A2, SQLE
